Paper: PMC7608835 (part 2 of 2)
Gene lists read by software from the paper's tables and supplementary files (Rummagene). Names were converted to human gene symbols, whatever the organism studied; row order is not kept.

Column: aba3058_Table_S4.xlsx-EWS-FLI1_RING1B_SEnh-Genes_containing_RING1B_EWSR1-FLI1_superenhancers
Caption: aba3058_Table_S4.xlsx
Genes (142): ABHD6, AFF1, APCDD1, ARID5B, ARX, ASAP1, ATOH8, ATP1A1, ATP5MC1, BASP1, C19orf73, C4orf36, CADPS2, CAPRIN1, CAV1, CAV2, CCDC7, CDK14, CSRNP3, CYRIA, CYYR1, DAPK1, DIAPH3, DIP2B, DLG2, DNAH9, DNASE1L3, EPC1, FNBP1, FNDC3B, FOCAD, FRZB, GIP, GNLY, GPR107, GUCY1A2, H1-2, H1-3, H1-4, H1-6, H2AC6, H2AC7, H2AC8, H2BC3, H2BC5, H3C3, H3C4, H3C6, H4C3, H4C4, H4C5, HFE, HMCN1, HMGB1, HRC, HTT, IER2, IGF2BP1, IGFN1, IL1RAP, JAKMIP2, KCNE4, KIAA1217, LAMC1, LECT2, LIN7B, LIPI, LRP6, LRRC8D, LYL1, MAGI1, MFHAS1, MKLN1, MLLT3, MMP12, MMP13, MMP3, MYEOV, MYL12A, MYL12B, MYO10, MYOM1, NACC1, NAPG, NAT10, NCKAP5, NFATC2, NMI, NRDC, NRIP1, OR10G2, OR10G3, OR4E1, OR4E2, PHETA1, PIP4K2A, PKP1, PPFIA3, PPP3CA, PTK2B, RBM11, RBM43, RGS1, RIF1, ROR2, RPP14, RPS6KA2, SEMA3A, SERPINE2, SGIP1, SH2B3, SH3PXD2A, SHCBP1L, SLC10A7, SLC24A3, SMAD6, SNF8, SPATA31C2, SPINK1, SPRED2, SSR3, ST3GAL5, STARD13, STMN4, STX10, TAS2R16, TCF12, TGFBI, TIPARP, TMEM207, TMEM9, TMPO, TNFAIP6, TP63, TRIB1, TRIM35, TRMT1, TRMT9B, TRPM4, UBE2Z, XXYLT1, ZNF326

Column: aba3058_Table_S4.xlsx-RING1B_ONLY-Genes_containing_only_RING1B
Caption: aba3058_Table_S4.xlsx
Genes (748): A1CF, AACS, ABCC9, ACADL, ACKR3, ACOXL, ADAMTS19, ADARB2, ADCY8, ADCYAP1, ADD2, AGBL5, AGMO, AK8, ALDH1A2, ALDOA, ALKBH5, AMOTL2, ANKRD18A, ANKS1B, AP4M1, APOLD1, ARB2A, ARFGAP3, ARFGEF3, ARHGAP15, ARHGAP29, ARHGDIA, ARHGEF10, ARHGEF7, ARMC3, ARMH4, ARPP21, ARRDC4, ASB4, ASTN1, ASZ1, ATF3, ATL3, ATOH1, ATP2A1, ATP9B, ATRNL1, AUTS2, B3GALT6, B4GALT6, BACH2, BANF1, BARHL1, BBOX1, BCL11A, BCL2L11, BDNF, BEND4, BHLHE40, BLK, BMAL1, BMAL2, BNC1, BNC2, BSX, BTRC, C10orf88, C11orf68, C14orf39, C17orf67, C1orf21, C1orf53, C2orf15, C3orf70, C3orf80, C8orf88, CABIN1, CACNB4, CAPN13, CAPS2, CARD9, CARHSP1, CASP2, CASR, CBX3, CBX4, CCDC110, CCDC171, CCDC39, CCDC88C, CCL28, CCND2, CD200, CD8A, CDC20B, CDC42BPA, CDCA7L, CDH13, CDH19, CDH20, CDK6, CDKL5, CDO1, CECR2, CELF2, CENPP, CEP57, CFAP58, CFAP61, CFAP77, CFAP96, CFAP97, CHD3, CHGB, CHN1, CKLF, CKLF-CMTM1, CLASP1, CLDN14, CLEC2A, CLMP, CLPB, CLSTN2, CLTC, CMTM7, CNPY1, CNR1, CNTN5, COL25A1, COL2A1, COXFA4, CPNE4, CR1, CRACDL, CREB5, CRYBG3, CRYM, CSGALNACT1, CSMD1, CSMD3, CTNNB1, CTSO, CTXND1, CUL1, CXCR4, CYP2J2, CYP2R1, CYP4V2, DACH1, DBX1, DCAF5, DCPH1, DDX50, DENND1A, DENND1B, DGAT2, DGKE, DGKI, DHX40, DLL1, DLX4, DMRT1, DMRT2, DMRTA2, DNAH11, DNAJC6, DNLZ, DOCK10, DOCK3, DOCK5, DOK5, DPP4, DRAP1, DRGX, DSC3, DSP, DTNA, DYNC1I1, EBF2, EDIL3, EFEMP1, EGFLAM, EHBP1, EIF1AD, ELOVL7, EMILIN2, EML5, EMX1, EMX2, EN2, ENC1, ENKUR, ENOPH1, ENTREP2, EOMES, EPAS1, EPB41L2, EPB41L4A, ERICH2, ERICH6, ESR1, ESRP1, ESRRG, ETV1, EVX2, EXD3, EYA2, EYA4, F5, FAM120B, FAM149A, FAM184A, FAM47E, FAM47E-STBD1, FAM76B, FAT1, FCHO2, FGF12, FGF14, FHL5, FHOD3, FIGN, FLT3, FOXA1, FOXB1, FOXB2, FOXC1, FOXD1, FOXE1, FOXF1, FOXG1, FOXI3, FOXL2, FOXL2NB, FOXN4, FOXP2, FRAT2, FREM3, FST, FTCDNL1, FTO, FYB1, FYB2, FZD6, G3BP1, GABRA2, GABRA4, GAD1, GAD2, GALNT10, GALNT5, GALNTL6, GAP43, GAS2, GATA3, GATA4, GATA6, GATM, GBX2, GCNT1, GFI1, GFRA1, GHSR, GJA3, GK, GLB1L3, GLDC, GMDS, GNAL, GNAO1, GPHN, GPM6B, GPR101, GPR155, GPR180, GREB1L, GREM1, GRIA4, GSC, GSE1, GTF2H4, GUCY1A2, HAND1, HAS2, HDAC2, HECW1, HEMGN, HEMK2, HENMT1, HEXB, HEY2, HHIP, HIP1, HIVEP2, HMX3, HNF1B, HNRNPA2B1, HNRNPDL, HOXA1, HOXA11, HOXA13, HOXA2, HOXA3, HOXA4, HOXA7, HOXD12, HPSE2, HSPBAP1, IGF1R, IGF2BP3, IGFBP3, IGFBP7, IGSF11, IKZF3, IL20RA, IL26, ILDR2, INA, INPP5F, INSM1, INSM2, IRAK3, IRF4, IRF8, ISL2, ISM1, ITPR1, JAM3, JARID2, KANK1, KANSL1L, KBTBD2, KCNA3, KCND2, KCNJ8, KCNMA1, KCNN2, KCNQ5, KCTD1, KCTD12, KDM3A, KIAA0586, KIAA1549, KIF5C, KLF10, KLF14, KLF4, KLHL15, KLHL31, KLHL35, LACTB2, LAMP1, LAMP5, LBX1, LEF1, LHX1, LHX2, LHX4, LHX6, LHX8, LHX9, LIN28B, LINGO2, LMX1B, LONRF2, LRATD2, LRR1, LRRD1, LTV1, LYSMD2, MAB21L1, MAEL, MAF, MAGI3, MAK, MAN1A1, MAP3K21, MAP7, MARCHF3, MARK1, MCM7, MCOLN2, MCTP1, MECOM, MED12L, MEIS1, MEIS2, MEOX2, METRNL, MEX3D, MGAT4A, MGAT4D, MICU2, MIS18BP1, MLIP, MME, MMP16, MNX1, MOXD1, MPLKIP, MPPED2, MROH5, MRPL46, MRPS11, MSX2, MTUS2, MYO10, MYO1E, MYO9B, NAA38, NAALAD2, NADK2, NALF1, NAV2, NBEA, NCR2, NEBL, NEUROG2, NHLH2, NIPAL2, NKAIN2, NKX2-1, NKX2-2, NKX2-4, NKX2-6, NKX2-8, NLGN1, NME1, NME1-NME2, NOL8, NOS1, NPBWR1, NPNT, NR2E1, NR2F1, NR5A1, NR5A2, NRARP, NTM, NTNG2, NUAK1, NUCKS1, NUP37, NXN, OLFM3, OLIG1, OLIG2, OLIG3, ONECUT2, OPCML, OSR1, OTP, OXR1, PALM2AKAP2, PARPBP, PAX1, PAX2, PAX6, PBX3, PCSK2, PDE11A, PDE1C, PDE3B, PDE4D, PDE7B, PDE8A, PDGFC, PDLIM3, PDX1, PDZRN4, PERP, PEX5L, PGR, PHACTR1, PHACTR2, PHF24, PHF3, PHLPP1, PHOX2B, PIK3CD, PIM3, PLAG1, POLA1, POPDC1, POPDC3, POU3F1, POU3F3, POU4F1, POU6F2, PPARG, PPARGC1A, PPIC, PPM1H, PPP1R13B, PPP1R14C, PPP4R4, PPP6R1, PRCC, PRDM13, PRDM5, PRDM6, PRDM8, PREX2, PRICKLE1, PRKCQ, PRKG1, PROK2, PROX1, PRR15, PRRX1, PRTG, PRUNE2, PSMA1, PTF1A, PTGR3, PTH2R, PTPN3, PTPRD, PTPRG, PTPRN2, PTPRO, PTPRS, PTPRZ1, PXYLP1, PYGO1, QTMAN, RAB27B, RAD21L1, RALYL, RASSF10, RDH10, RELN, REV3L, RFX4, RFX6, RGMB, RGS20, RGS6, RHOB, RIMKLA, RIMS1, RIMS2, RIPPLY2, RMDN2, RMND1, RNF130, RNF220, ROBO1, RORA, RPL7, RPS6KA2, RTN1, RUNX1, RUNX1T1, SALL3, SAMD11, SAMD9, SBF2, SCEL, SCML4, SDF4, SEH1L, SEMA3E, SESN3, SETD5, SFRP1, SFRP2, SFSWAP, SFT2D3, SGCZ, SGK1, SGPP2, SH3GL2, SHE, SHH, SIDT1, SIM1, SIX6, SKAP2, SKOR1, SKOR2, SLC12A2, SLC1A2, SLC22A4, SLC26A5, SLC35D3, SLC35F4, SLC38A2, SLC49A4, SLC4A7, SLC6A20, SMIM13, SMIM31, SNAP91, SNCA, SNCAIP, SNTB1, SNX10, SNX25, SOCS2, SOD3, SORBS1, SORBS2, SOWAHA, SOX17, SOX21, SOX3, SOX6, SOX7, SP5, SP6, SP8, SP9, SPAG6, SPO11, SPOP, SPTSSB, SRRM4, SS18, SSBP4, ST6GALNAC5, ST8SIA6, STK33, STMN2, STOX2, STXBP3, STXBP5L, SUGCT, SULF2, SUPV3L1, SUSD5, SYBU, SYK, SYNE1, SYPL2, TAAR6, TAAR9, TAB2, TAC1, TAL1, TASOR, TBC1D30, TBK1, TBL1XR1, TBX18, TBX2, TBX20, TCF21, TCF24, TCF7L2, TCHH, TDRD1, TDRD10, TDRD15, TDRKH, TEKT1, TENM3, TENM4, TFAP2B, TFAP2C, TFAP2D, TGFA, THBS4, THNSL1, THSD4, THUMPD2, THUMPD3, TIMM9, TK2, TLCD4, TLCD4-RWDD3, TLE3, TLL1, TLR2, TLX2, TM9SF1, TMEM108, TMEM139, TMEM163, TMEM178A, TMEM178B, TMEM185B, TMEM196, TMEM255A, TMEM255B, TMEM38B, TMEM74, TMOD1, TMOD2, TMTC2, TNFAIP3, TNFRSF11A, TNFRSF19, TNFSF11, TRIM36, TRIM44, TRIM71, TRPC1, TRPC3, TSGA10, TSHR, TTC6, TTN, UBE2E2, UBE2I, UCP1, ULBP2, UNC80, UNCX, UPP2, URAD, USH2A, USP9X, VAV3, VCAN, VGLL2, VIPR2, VNN1, VPS36, VSX2, VTI1A, VWA2, VWA3B, WASF3, WDR81, WIF1, WIPF1, WNT16, WNT2, WT1, XKR9, ZBTB14, ZDBF2, ZDHHC6, ZEB1, ZFHX3, ZFPM2, ZFTA, ZIC1, ZIC4, ZNF385B, ZNF438, ZNF462, ZNF503, ZNF518A, ZNF521, ZNF575, ZNF608, ZNF804A, ZNF804B, ZNF831, ZSWIM5

Column: aba3058_Table_S4.xlsx-Manual_selection-Manual_selection_of_RING1B_EWSR1-FLI1_genes
Caption: aba3058_Table_S4.xlsx
Genes (38): AUTS2, CACNB2, CACNG3, CCND1, CDK6, DCDC2, ERRFI1, EZH2, FCGRT, FEZF1, FGF14, GADL1, GATA6, IGF1, IGFBP3, JARID2, KIT, LOX, MAML2, MEOX2, MYO10, MYOM2, NCOR2, NEUROD6, NKX2-2, PAX5, PHLDB2, POU3F1, PRKCB, RCOR1, RUNX2, SLC13A4, SOX2, SOX6, TGFBI, TGFBR2, UBE2D3, VRK1

Column: aba3058_Table_S4.xlsx-Manual_selection-Manual_selection_of_RING1B_canonical_genes
Caption: aba3058_Table_S4.xlsx
Genes (10): EOMES, GBX2, HNF1B, IGF1R, NKX2-4, OLIG3, RUNX1, TAL1, WNT16, WT1

Column: aba3058_Table_S2.xlsx-RING1B_DiffBind_genes-A1CF
Caption: aba3058_Table_S2.xlsx
Genes (1011): AACS, ABCA9, ABCC9, ACADL, ACKR3, ACOXL, ADAMTS12, ADAMTS16, ADAMTS19, ADARB2, ADCY8, ADCYAP1, ADD2, ADGRD1, ADGRL2, ADTRP, AFF1, AGBL4, AGBL5, AGMO, AK8, ALDH1A2, ALDOA, ALKBH5, AMOTL2, ANKRD18A, ANKS1B, ANLN, AP4M1, APCDD1, APOLD1, ARB2A, ARFGAP3, ARFGEF3, ARHGAP15, ARHGAP29, ARHGAP42, ARHGAP44, ARHGDIA, ARHGEF10, ARHGEF7, ARID5B, ARMC3, ARMH4, ARPP21, ARRDC4, ASB4, ASIC2, ASTN1, ASZ1, ATF3, ATL3, ATOH1, ATOH8, ATP1A4, ATP2A1, ATP9A, ATP9B, ATRNL1, ATXN7L1, AUTS2, B3GALT6, B4GALT6, BACH2, BANF1, BARHL1, BAZ2B, BBOX1, BCL11A, BCL2L11, BDNF, BEND4, BHLHE40, BIN1, BLK, BMAL1, BMAL2, BMPER, BNC1, BNC2, BSX, BTRC, C10orf88, C11orf68, C13orf42, C14orf39, C17orf67, C1orf21, C1orf53, C2orf15, C3orf70, C3orf80, C8orf88, CABIN1, CACNB4, CACNG3, CADPS2, CAMK1D, CAMKMT, CAPG, CAPN13, CAPS2, CARD9, CARHSP1, CASP2, CASR, CAV1, CBX3, CBX4, CCDC110, CCDC171, CCDC39, CCDC80, CCDC88C, CCL28, CCND2, CCNJL, CCNY, CD1D, CD200, CD8A, CDC20B, CDC42BPA, CDCA7L, CDH11, CDH12, CDH13, CDH19, CDH20, CDH4, CDK14, CDK6, CDKAL1, CDKL5, CDO1, CECR2, CELF2, CENPP, CEP57, CER1, CFAP58, CFAP61, CFAP77, CFAP96, CFAP97, CHD3, CHGB, CHN1, CHN2, CKLF, CKLF-CMTM1, CLASP1, CLDN14, CLEC2A, CLIP1, CLMP, CLPB, CLSTN2, CLTC, CMTM7, CNPY1, CNR1, CNTN5, COL25A1, COL2A1, COL9A1, COPS6, COXFA4, CPA2, CPNE4, CR1, CRACDL, CREB5, CRYBG3, CRYM, CSGALNACT1, CSMD1, CSMD3, CSRNP3, CTNNB1, CTSC, CTSO, CTXND1, CUL1, CXCR4, CYP2J2, CYP2R1, CYP4V2, CYRIA, CYYR1, DAB1, DAB2IP, DACH1, DBX1, DCAF5, DCC, DCDC1, DCPH1, DDX50, DENND1A, DENND1B, DGAT2, DGKE, DGKG, DGKI, DGLUCY, DHX40, DIAPH3, DIP2B, DLG2, DLGAP1, DLL1, DLX4, DMRT1, DMRT2, DMRTA2, DNAH11, DNAI3, DNAJC6, DNLZ, DOCK10, DOCK2, DOCK3, DOCK5, DOK5, DPP4, DRAP1, DRGX, DROSHA, DSC3, DSP, DTNA, DUSP6, DYNC1I1, EBF2, EDIL3, EFEMP1, EFR3B, EGFLAM, EHBP1, EIF1AD, ELOVL7, EMILIN2, EML5, EMX1, EMX2, EN2, ENC1, ENKUR, ENOPH1, ENTREP2, EOMES, EPAS1, EPB41L2, EPB41L4A, ERBB4, ERICH2, ERICH6, ERLIN2, ESR1, ESRP1, ESRRG, ETV1, EVX2, EXD2, EXD3, EXOC6B, EYA2, EYA4, F13A1, F2R, F5, FAM120B, FAM149A, FAM184A, FAM47E, FAM47E-STBD1, FAM76B, FASTKD2, FAT1, FBLN7, FCGRT, FCHO2, FER1L6, FEZF1, FGF12, FGF14, FHL5, FHOD3, FIGN, FILIP1, FLT3, FNBP1, FNDC3B, FOCAD, FOXA1, FOXB1, FOXB2, FOXC1, FOXD1, FOXE1, FOXF1, FOXG1, FOXI3, FOXL2, FOXL2NB, FOXN4, FOXP1, FOXP2, FRAT2, FREM3, FST, FTCDNL1, FTO, FYB1, FYB2, FZD6, G3BP1, GAB2, GABRA2, GABRA4, GAD1, GAD2, GADL1, GALNT10, GALNT14, GALNT2, GALNT5, GALNTL6, GAP43, GARIN4, GAS2, GATA3, GATA4, GATA6, GATM, GBX2, GCNT1, GFI1, GFRA1, GHSR, GJA3, GK, GLB1L3, GLDC, GMDS, GNA14, GNAL, GNAO1, GPC6, GPHN, GPM6B, GPR101, GPR155, GPR180, GREB1L, GREM1, GRIA4, GRIK2, GRIP1, GSC, GSE1, GSTM4, GTF2H4, GUCY1A2, H6PD, HAND1, HAS2, HDAC2, HECW1, HEMGN, HEMK2, HENMT1, HES1, HEXB, HEY2, HHIP, HIP1, HIVEP2, HMCN2, HMX3, HNF1B, HNRNPA2B1, HNRNPDL, HOXA1, HOXA11, HOXA13, HOXA2, HOXA3, HOXA4, HOXA7, HOXD12, HPSE2, HSPA4L, HSPBAP1, HTT, IGF1R, IGF2BP3, IGFBP3, IGFBP7, IGSF11, IGSF21, IKZF3, IL1RAP, IL20RA, IL26, IL33, IL4R, ILDR2, INA, INPP5A, INPP5F, INSM1, INSM2, IQGAP2, IRAK3, IRF4, IRF8, IRS1, ISL2, ISM1, ITGB2, ITPR1, JAKMIP2, JAM3, JARID2, JAZF1, KALRN, KANK1, KANSL1L, KATNAL1, KBTBD2, KCNA2, KCNA3, KCND2, KCNJ8, KCNMA1, KCNN2, KCNQ5, KCTD1, KCTD12, KDM3A, KDM4B, KDM4C, KIAA0586, KIAA1217, KIAA1549, KIF5C, KLF10, KLF14, KLF4, KLHL15, KLHL31, KLHL35, LACTB2, LAMB3, LAMC1, LAMC2, LAMP1, LAMP5, LBX1, LCP1, LEF1, LEPROTL1, LGR5, LHFPL6, LHX1, LHX2, LHX4, LHX6, LHX8, LHX9, LIN28B, LINGO1, LINGO2, LIPI, LMX1B, LNPEP, LONRF2, LRATD2, LRCH3, LRFN2, LRFN5, LRP2BP, LRP6, LRR1, LRRC8C, LRRC8D, LRRD1, LSAMP, LTV1, LYSMD2, MAB21L1, MACF1, MAEL, MAF, MAGI1, MAGI2, MAGI3, MAK, MALRD1, MAML2, MAN1A1, MAP3K21, MAP7, MARCHF3, MARCHF7, MARK1, MATCAP2, MCM7, MCOLN2, MCTP1, MDH1B, ME1, MECOM, MED12L, MEGF10, MEIS1, MEIS2, MEOX2, METRNL, METTL24, MEX3D, MFHAS1, MGAT4A, MGAT4C, MGAT4D, MICU2, MIS18BP1, MLIP, MME, MMP16, MNX1, MOXD1, MPLKIP, MPPED2, MROH5, MRPL3, MRPL46, MRPS11, MSI2, MSX2, MTUS2, MYO10, MYO1B, MYO1E, MYO3B, MYO9B, MYOM2, NAA38, NAALAD2, NADK2, NALF1, NAV2, NBEA, NBPF20, NBPF9, NCKAP1, NCKAP5, NCOR2, NCR2, NDUFV2, NEBL, NELL2, NEUROD6, NEUROG2, NFATC2, NHLH2, NIPAL2, NKAIN2, NKD2, NKX2-1, NKX2-2, NKX2-4, NKX2-6, NKX2-8, NLGN1, NME1, NME1-NME2, NOL8, NOS1, NPBWR1, NPNT, NR2E1, NR2F1, NR5A1, NR5A2, NRARP, NRDC, NRG1, NRIP1, NTM, NTNG1, NTNG2, NUAK1, NUCKS1, NUP37, NWD1, NXN, OLFM3, OLIG1, OLIG2, OLIG3, ONECUT2, OPCML, OR51E2, OSR1, OTOGL, OTP, OXR1, PALM2AKAP2, PARD3, PARPBP, PATJ, PAX1, PAX2, PAX6, PBX3, PCCA, PCDH7, PCLO, PCSK2, PDE11A, PDE1C, PDE3B, PDE4D, PDE6A, PDE7B, PDE8A, PDGFC, PDLIM3, PDX1, PDZRN4, PERP, PEX5L, PGR, PHACTR1, PHACTR2, PHF24, PHF3, PHLPP1, PHOX2B, PHTF2, PIK3C2G, PIK3CD, PIM3, PIP4K2A, PKHD1, PLAG1, PLCXD3, POLA1, POPDC1, POPDC3, POU3F1, POU3F3, POU4F1, POU6F2, PPARG, PPARGC1A, PPFIA2, PPIC, PPM1H, PPP1R13B, PPP1R14C, PPP1R42, PPP3CA, PPP4R4, PPP6R1, PRCC, PRDM13, PRDM5, PRDM6, PRDM8, PREX2, PRICKLE1, PRKCQ, PRKG1, PRKN, PROK2, PROX1, PRR15, PRRX1, PRTG, PRUNE2, PSMA1, PTF1A, PTGR3, PTH2R, PTPN14, PTPN3, PTPRD, PTPRG, PTPRN2, PTPRO, PTPRS, PTPRZ1, PXYLP1, PYGO1, QTMAN, RAB27B, RAD21L1, RALYL, RAPGEF5, RASA3, RASGRF2, RASSF10, RBM11, RDH10, RELN, RERE, REV3L, RFX4, RFX6, RGL1, RGMB, RGS20, RGS6, RHOB, RIMKLA, RIMS1, RIMS2, RIPPLY2, RMDN2, RMND1, RNF130, RNF220, ROBO1, ROR2, RORA, RP1, RPH3A, RPL7, RPS6KA2, RPS7, RTKN2, RTN1, RUNX1, RUNX1T1, SAG, SALL3, SAMD11, SAMD9, SBF2, SBSPON, SCEL, SCFD2, SCML4, SDF4, SEH1L, SEMA3A, SEMA3C, SEMA3E, SEMA6D, SERPINB13, SESN3, SETD5, SFRP1, SFRP2, SFSWAP, SFT2D3, SGCZ, SGIP1, SGK1, SGPP2, SH3GL2, SH3PXD2A, SH3RF2, SHE, SHH, SHISA6, SHQ1, SHTN1, SIDT1, SIM1, SIX6, SKAP2, SKOR1, SKOR2, SLC10A7, SLC12A2, SLC13A4, SLC1A2, SLC22A4, SLC24A3, SLC25A21, SLC25A4, SLC26A5, SLC35D3, SLC35F1, SLC35F3, SLC35F4, SLC38A2, SLC41A3, SLC49A4, SLC4A7, SLC6A20, SLX4IP, SMAD6, SMIM13, SMIM31, SNAP91, SNCA, SNCAIP, SNTB1, SNX10, SNX25, SNX29, SOCS2, SOD3, SORBS1, SORBS2, SORD, SOWAHA, SOWAHC, SOX17, SOX21, SOX3, SOX5, SOX6, SOX7, SP5, SP6, SP8, SP9, SPAG6, SPATA6L, SPHKAP, SPO11, SPOP, SPRED2, SPTSSB, SRRM4, SS18, SSBP2, SSBP4, SSH2, ST6GALNAC5, ST8SIA6, STAMBPL1, STARD13, STK33, STMN2, STN1, STOX2, STXBP3, STXBP4, STXBP5L, SUGCT, SULF1, SULF2, SUPV3L1, SUSD5, SYBU, SYK, SYNDIG1, SYNE1, SYNPR, SYPL2, TAAR6, TAAR9, TAB2, TAC1, TAL1, TASOR, TBC1D15, TBC1D30, TBK1, TBL1XR1, TBX18, TBX2, TBX20, TCF12, TCF21, TCF24, TCF4, TCF7L2, TCHH, TCP11L1, TDRD1, TDRD10, TDRD15, TDRKH, TEAD1, TEKT1, TENM3, TENM4, TFAP2B, TFAP2C, TFAP2D, TGFA, TGFBI, THBS4, THNSL1, THSD4, THUMPD2, THUMPD3, TIMM9, TK2, TLCD4, TLCD4-RWDD3, TLE3, TLE4, TLL1, TLR2, TLX2, TM4SF20, TM9SF1, TMEM108, TMEM139, TMEM163, TMEM171, TMEM178A, TMEM178B, TMEM185B, TMEM196, TMEM229A, TMEM255A, TMEM255B, TMEM38B, TMEM74, TMOD1, TMOD2, TMTC2, TNFAIP3, TNFRSF11A, TNFRSF19, TNFSF11, TOX3, TPRG1, TRANK1, TRDN, TRHDE, TRIM36, TRIM44, TRIM71, TRPC1, TRPC3, TRPM4, TRPS1, TSGA10, TSHR, TTC21B, TTC29, TTC6, TTN, UBC, UBE2E2, UBE2I, UBE2QL1, UCP1, ULBP2, UNC80, UNCX, UPP2, URAD, USH2A, USP9X, VAV2, VAV3, VAX1, VCAN, VGLL2, VIPR2, VMP1, VNN1, VPS13A, VPS36, VSX2, VTI1A, VWA2, VWA3B, WASF3, WDR70, WDR81, WIF1, WIPF1, WNT16, WNT2, WT1, XKR4, XKR9, XRCC1, XXYLT1, ZBTB14, ZBTB16, ZDBF2, ZDHHC20, ZDHHC3, ZDHHC6, ZEB1, ZFHX3, ZFPM2, ZFTA, ZIC1, ZIC4, ZNF365, ZNF385B, ZNF423, ZNF438, ZNF462, ZNF503, ZNF518A, ZNF521, ZNF575, ZNF608, ZNF704, ZNF804A, ZNF804B, ZNF831, ZSWIM5, ZZZ3
